Paper: PMC5632907
Gene lists read by software from the paper's tables and supplementary files (Rummagene). Names were converted to human gene symbols, whatever the organism studied; row order is not kept.

Column: OMCL2017-7426458.nxml--Target_gene
Caption: the internal reference gene. The primers used in the current study are listed in **Table 1**  Primer sequences used in the real-time PCR analysisp53p21p16RbMsrAMsrB1MsrB2Nox4MMP2MMP3MMP13ADAMTS4ADAMTS5IL6CCL2CCL5CXCL10GAPDH
Genes (11): ADAMTS4 ADAMTS5 CCL2 CCL5 CXCL10 GAPDH IL6 MMP13 MMP2 MMP3 TCEAL1
